Paper: PMC3639941 (part 1 of 2)
Source: Rummagene, which extracts columns of genes from supplementary tables. Genes are given as human symbols even where the study used another organism, and not in the table's order.

Column: 1471-2164-14-265-S5.xlsx-upregulated-Differentially_expressed_gene
Caption: analyzing mixed populations of myoblasts and non-myogenic cells, we have used RNA extracted from CD**5**  Additional file 5: Table S5Functional classification of genes differentially expressed during myogenic differentiation  Click here for file
Genes (1543): A2M, AASS, ABCA2, ABCD1, ABLIM2, ABLIM3, ACACA, ACAD11, ACAD8, ACADS, ACHE, ACO2, ACP1, ACTA1, ACTA2, ACTC1, ACTN2, ACTN3, ACTR3B, ACVR1C, ACVR2B, ACYP1, ACYP2, ADAM23, ADAMTS9, ADCY6, ADCY9, ADD1, ADH6, ADIPOR1, ADRA1B, AFF1, AFG3L2, AGL, AGO2, AGO3, AGO4, AGT, AIFM1, AIFM2, AK3, AKAP13, AKAP6, AKR1A1, AKR1C1, AKT1S1, AKT2, ALAD, ALAS1, ALDH1L2, ALDH3A2, ALDH4A1, ALDH5A1, ALDOA, ALPK1, ALPK3, ALS2, ALS2CL, AMFR, ANAPC1, ANAPC11, ANAPC5, ANAPC7, ANK3, ANKK1, ANKRD11, AP1S2, AP3M2, AP3S2, AP4E1, APBA3, APBB1, APC, APC2, APOC1, APOE, AQP1, AQP11, ARAF, ARF6, ARFRP1, ARG2, ARHGAP35, ARHGEF9, ARID1B, ARID2, ARID5A, ARID5B, ARIH2, ARL1, ARL2, ARL6, ARNT, ARPC5L, ARX, ASB1, ASB13, ASB5, ASB8, ASNS, ATF5, ATF7IP, ATG12, ATG16L1, ATG4A, ATG4B, ATG4D, ATG9A, ATP1A2, ATP2A1, ATP2A2, ATP2C1, ATP5IF1, ATP5MC3, ATP5PD, ATP5PF, ATP5PO, ATP6V0B, ATP6V1C1, ATP6V1D, ATP6V1E1, ATPAF1, ATPAF2, ATRX, AUP1, BACH2, BAD, BAG1, BAG3, BAK1, BAP1, BAX, BBC3, BBS4, BCCIP, BCL2, BCL2L13, BCL2L2, BDH1, BDP1, BECN1, BET1L, BICD1, BID, BIN1, BIN3, BLCAP, BLOC1S2, BLOC1S5, BMI1, BMP1, BMPR1A, BPGM, BPTF, BRCC3, BRD4, BRF2, BRMS1L, BRPF3, BRWD1, BTBD1, BTRC, C2, C4B, CABIN1, CACNA1H, CACNA1S, CACNB1, CACNG1, CALCOCO1, CALM1, CAMK2A, CAMK2B, CAMK2D, CAMK2G, CAMKK1, CAMKK2, CAND2, CAP2, CAPN10, CAPN3, CASP3, CASQ2, CAT, CBFA2T2, CBS, CBX4, CBX7, CCDC91, CCNE1, CCNL2, CCP110, CD276, CD36, CD4, CD9, CDC26, CDC34, CDC42, CDC42EP5, CDK5RAP1, CDKL1, CDKL3, CDKN1A, CDKN1B, CDKN2B, CEBPA, CEBPB, CEBPG, CECR2, CELSR1, CEP290, CEP63, CERT1, CHD4, CHD9, CHM, CHMP4B, CHMP5, CHMP6, CHMP7, CHRD, CHRND, CHST11, CHST3, CHST7, CHURC1, CIAO1, CIAO3, CIB1, CIC, CITED4, CKMT2, CLASP1, CLASP2, CLINT1, CLN3, CLN8, CLPX, CLTB, CNBP, CNN1, CNOT7, COG2, COG5, COL18A1, COMMD7, COP1, COPS5, COPZ1, COQ3, COQ6, COQ7, COQ8A, COQ9, COX10, COX11, COX17, COX4I1, COX5A, COX6A2, COX6B1, COX6C, COX7A1, COXFA4, CPD, CPEB2, CRADD, CRBN, CREB3, CREB3L2, CREB3L3, CREM, CRTC1, CRY2, CRYAB, CSDC2, CSDE1, CSNK1A1, CSNK1E, CSNK2A1, CTH, CTSH, CXCL12, CYB5R3, CYBRD1, CYC1, CYCS, CYFIP2, CYLD, CYP2J2, CYP2R1, DAD1, DAP3, DAPK2, DBP, DCAF1, DCTN1, DCUN1D1, DCUN1D2, DCXR, DDB1, DDI2, DDO, DDX20, DDX54, DEAF1, DECR1, DEFB103A, DENND4A, DEPTOR, DERL1, DERL3, DET1, DGAT1, DGKD, DGKI, DGKZ, DHCR7, DHRS7, DHRS7B, DHTKD1, DIRAS3, DLAT, DLD, DMD, DMPK, DNAJB2, DNAJB6, DNAJC19, DNM2, DNMT3A, DNMT3L, DPF3, DPP7, DPP8, DRD4, DSTN, DTNA, DUS1L, DUSP16, DUSP22, DUSP26, DUSP3, DUSP8, DUX4, DVL3, DYNC1I1, DYNC2LI1, DYRK1A, DYRK2, DYRK4, DZIP3, E2F5, E2F6, E2F8, EAF1, EAF2, ECSIT, EDA2R, EDEM3, EEA1, EEF1A2, EFHD1, EFNA1, EGF, EGLN1, EGLN3, EGR2, EIF1, EIF1B, EIF2B3, EIF2B5, EIF4A2, EIF4E3, EIF4EBP1, EIF4EBP2, EIF4G1, EIF4G3, EIF5, EIF5A2, EIF5B, ELAVL2, ELL, ELL3, ELMO1, ELOC, ELP3, EMC4, EML2, EN2, ENAH, ENDOG, ENO2, ENO3, EPAS1, EPB41L5, EPHA4, EPHB1, EPHB3, EPM2A, EPS15, ERBB2, ERBB3, ERCC3, ERCC6, ERF, ERGIC1, ERGIC2, ERN1, ESRRA, ETFA, ETFDH, ETV5, ETV6, EVL, EXOC2, EXOC3, EXOC4, EXOC5, EXOC6, EXOC6B, EXOSC7, EYA4, EZH1, FABP3, FADS1, FADS2, FARP2, FASN, FASTK, FASTKD1, FASTKD4, FBH1, FBXL15, FBXL17, FBXL22, FBXO21, FBXO22, FBXO27, FBXO3, FBXO30, FBXO31, FBXO34, FBXO45, FBXO9, FBXW11, FBXW2, FBXW4, FBXW7, FEM1A, FEM1C, FGD6, FGF13, FGF9, FGR, FH, FHL1, FHOD3, FIS1, FKBP1A, FKBPL, FNTA, FOLR1, FOSL2, FOXC1, FOXD1, FOXJ3, FOXK1, FOXK2, FOXQ1, FOXRED1, FPGS, FRAS1, FRY, FXR1, FXYD1, FYRD1, FZD3, G3BP2, G6PC3, GAB1, GABARAPL2, GADD45A, GALK2, GALR3, GAMT, GAN, GATM, GCM1, GDF6, GDNF, GFOD1, GFOD2, GGA1, GGA2, GGA3, GHR, GJB3, GLDC, GLI1, GLMN, GLO1, GLRX2, GMIP, GMPR, GNA13, GNAQ, GOLGA3, GORASP1, GOT1, GPAT4, GPBP1L1, GPC2, GPD1, GPD1L, GPHN, GPX7, GRB10, GRB2, GRHPR, GRK3, GRK6, GRPEL2, GSK3B, GSN, GTF2I, GTF2IRD1, GTF3C2, GYG1, GYG2, H1-0, H1-10, H1-2, H1-4, H2AC19, H2AC25, H2AC6, H2AC7, H2AC8, H2BC11, H2BC13, H2BC17, H2BC21, H2BC5, H2BC9, H3-3A, H4C6, H4C8, H4C9, HABP4, HACD1, HADH, HAGH, HBEGF, HBP1, HCCS, HCN4, HDAC4, HDAC5, HDAC8, HDAC9, HECTD1, HERC1, HERC2, HES6, HES7, HIF1AN, HIPK2, HIPK3, HIRIP3, HIVEP2, HK2, HMBOX1, HMBS, HOMER1, HOMER3, HOXA10, HOXA3, HOXA4, HOXA7, HOXB13, HR, HRAS, HRC, HRK, HSD17B1, HSDL2, HSF1, HSF2, HSPA1A, HSPA1L, HSPA9, HSPB1, HSPB2, HSPB3, HSPB7, HSPB8, HSPH1, HTATSF1, HTRA2, ICAM1, ID4, IDH2, IDH3A, IER3, IFRD1, IFT88, IGF1R, IGF2R, IGFBP2, IGFBP5, IGHMBP2, IKBKB, IKZF5, IL6R, IMMP2L, ING1, ING2, INPP1, INPPL1, IPO13, IPO7, IPO8, IRF2BP1, IRF2BP2, ITGAV, ITGB1BP2, IVNS1ABP, JAG2, JAK1, JAK2, JAZF1, JUP, KALRN, KAT8, KATNB1, KCMF1, KCNE2, KCNMA1, KEAP1, KIF1B, KIF1C, KIF3A, KIFAP3, KISS1, KLF11, KLF13, KLF16, KLF2, KLF4, KLHL12, KLHL2, KLHL21, KLHL3, KLHL41, KLK9, KMT2C, KMT5A, KPNA1, KPNA3, KPNA4, KPNA5, KRABD5, KYNU, L2HGDH, L3MBTL2, L3MBTL3, LAMB2, LAMTOR5, LBX1, LDLR, LEF1, LGALS7, LGI4, LGMN, LIMK2, LIN7B, LIPE, LIPG, LITAF, LMAN2L, LMLN, LMO4, LMO7, LNX1, LONP1, LONRF3, LPIN1, LRRC41, LRRFIP1, LRRN3, LTB, MACF1, MAF, MAF1, MAFB, MAFF, MAFG, MAFK, MAGI1, MAGI3, MAL, MAN2A2, MAN2B1, MANBA, MAP1A, MAP1LC3A, MAP1LC3B, MAP1S, MAP2K1, MAP3K10, MAP3K20, MAP3K6, MAP3K8, MAP4, MAP4K4, MAP6D1, MAP7, MAPK1, MAPK12, MAPK6, MAPK8, MAPK8IP1, MAPK9, MAPRE3, MAPT, MARCHF2, MARCHF6, MARCHF7, MARCHF9, MARK2, MARK3, MARK4, MAST1, MAST2, MAST3, MAX, MBD1, MBD3, MCEE, MDH1, MDH2, MDM2, ME1, MED10, MED11, MED25, MED31, MED9, MEF2B, MEF2C, MESP1, MFN2, MIB1, MIB2, MIER2, MIF, MIF4GD, MITF, MKKS, MLF1, MLLT1, MLLT3, MLLT6, MLX, MLXIPL, MMAB, MMP15, MNT, MOAP1, MOB1B, MOCS2, MON1A, MORF4L1, MRE11, MRPL41, MSC, MSRB2, MSRB3, MSX1, MT-CO1, MT-CYB, MT-ND1, MT-ND2, MT-ND3, MTERF2, MTFP1, MTHFD2, MTHFD2L, MTHFR, MTIF3, MTM1, MTMR12, MTMR3, MTMR9, MTRF1L, MTX2, MVB12B, MVD, MXD1, MYBPC2, MYEF2, MYF6, MYH1, MYH2, MYH3, MYH6, MYH7, MYH8, MYL1, MYL2, MYL3, MYL4, MYL6B, MYLIP, MYLK2, MYO18A, MYO7A, MYOM1, MYOM2, MYOT, MYOZ1, MZF1, NAB1, NAB2, NANOS1, NANOS3, NANP, NAP1L4, NAPG, NAPSA, NBEA, NCOA7, NDFIP1, NDUFA1, NDUFA11, NDUFA13, NDUFA2, NDUFA3, NDUFA5, NDUFA6, NDUFA8, NDUFA9, NDUFAB1, NDUFB1, NDUFB10, NDUFB2, NDUFB3, NDUFB4, NDUFB5, NDUFB6, NDUFB7, NDUFB9, NDUFC1, NDUFS1, NDUFS2, NDUFS3, NDUFS7, NDUFV1, NDUFV2, NDUFV3, NEB, NECTIN1, NEDD4L, NEK7, NEO1, NEURL1, NEURL2, NEXN, NFATC1, NFE2L1, NFIA, NFIX, NFKB2, NFKBIB, NFKBIL1, NFU1, NFYC, NGEF, NGLY1, NIBAN1, NIF3L1, NIN, NKIRAS1, NKIRAS2, NKX3-1, NLK, NLRP1, NMNAT2, NMRK2, NNT, NOD1, NOS3, NPAS1, NPAS2, NPAS3, NPC1, NPC2, NPEPL1, NPLOC4, NPPA, NR1D1, NR1D2, NR1H2, NR2F6, NR3C1, NR3C2, NR4A3, NRBF2, NRCAM, NRDC, NRL, NSMCE2, NTF3, NUDT4, NUP58, NUPR1, OBSCN, OFD1, OGA, OGFOD2, OMA1, OPA1, OPTN, OTUD7A, OXA1L, OXNAD1, P2RY2, P2RY6, PACSIN1, PACSIN3, PAIP2, PANK1, PANK3, PANK4, PAPOLA, PARD3, PBX4, PBXIP1, PC, PCDHB10, PCDHB9, PCGF3, PCK2, PCM1, PCNT, PCSK1N, PCSK9, PDCL3, PDGFD, PDHB, PDIA2, PDK2, PDK4, PDLIM3, PDLIM7, PDPK1, PDPN, PDSS2, PELO, PELP1, PEX13, PEX5, PFKFB2, PFKL, PFKM, PFN2, PGAM2, PGM5, PGPEP1, PHF1, PHF20, PHGDH, PHKB, PHLDA1, PHLDA3, PHOX2A, PHPT1, PHTF1, PIAS2, PIK3CA, PIK3R1, PINK1, PITPNM1, PITX1, PITX2, PJA1, PKD1, PKIA, PKIG, PKN1, PKN2, PLAGL1, PLCE1, PLEKHA8, PLEKHF1, PLEKHG5, PLPP1, PMAIP1, PMVK, POLB, POLR1C, POLR1D, POLR2D, POLR2H, POLR2I, POLR2J, POLR2J2, POLR3B, POLR3D, POLR3H, POLRMT, POU6F1, PPARA, PPARD, PPARGC1A, PPIL2, PPM1A, PPM1B, PPM1E, PPM1K, PPP1R2, PPP1R3C, PPP2CB, PPP2R1A, PPP2R3A, PPP2R3B, PPP3CB, PPP3CC, PPP5C, PRDM2, PRDM4, PRDX6, PREPL, PRICKLE2, PRKAA2, PRKAG3, PRKAR1A, PRKG1, PRKRA, PRMT1, PRNP, PRR5, PRRX1, PSEN2, PSMA6, PSMB5, PSMB7, PSMC1, PSMC2, PSMC4, PSMD10, PSMD3, PSMD4, PSMD7, PSPC1, PTEN, PTGR3, PTK2, PTOV1, PTP4A1, PTP4A2, PTP4A3, PTPDC1, PTPN11, PTPN13, PTPN21, PTPN4, PTPRD, PTPRS, PTRH2, PUM1, PUM2, PYCR1, PYGM, PYM1, QPRT, RAB10, RAB12, RAB18, RAB23, RAB3D, RAB3IP, RAB40B, RAB40C, RAB4A, RAB6A, RAB6B, RAB7B, RAB9B, RABEP1, RAC3, RAD23A, RAD51C, RALBP1, RAMP1, RANBP6, RAPGEF2, RARB, RASGRP3, RB1CC1, RBM15, RBM38, RBSN, RCBTB1, RCOR2, RDH10, REEP1, RELB, RER1, RERE, REST, REXO4, RFC1, RGPD5, RGS3, RHOB, RHOF, RHOQ, RHOU, RIC8A, RICTOR, RILP, RNF10, RNF103, RNF11, RNF123, RNF14, RNF20, RNF41, RNF5, RNF6, RNF7, RNF8, RNPEPL1, RNPS1, RORA, RPA2, RPAIN, RPS6KA6, RPS6KC1, RRM2B, RRN3, RSAD1, RSRC1, RTN3, RTN4, RTN4IP1, RUNX1T1, RXRA, RYR1, SAC3D1, SAMD4A, SAP18, SAP30L, SAR1B, SATB1, SBDS, SBF1, SCAMP1, SCAMP2, SCCPDH, SCD, SCMH1, SCN4A, SCO2, SCYL2, SDCBP2, SDHA, SDHAF3, SDHB, SDHD, SEC61A2, SEMA6C, SENP7, SERINC3, SETD7, SETDB2, SETMAR, SFMBT1, SGCD, SGCG, SH2B2, SH3BGR, SH3BP5, SHROOM3, SIAH1, SIAH2, SIM1, SIN3B, SIRT3, SIRT4, SIX5, SKAP2, SLC11A2, SLC25A12, SLC25A27, SLC25A3, SLC25A4, SLC2A8, SLC7A6, SLC7A7, SLIT2, SLK, SLMAP, SLU7, SMAD1, SMAD2, SMARCC2, SMG5, SMPX, SMTN, SMYD1, SNAPC5, SNX12, SNX13, SNX15, SNX25, SNX27, SNX3, SNX9, SOCS4, SOCS5, SOCS6, SOCS7, SOD1, SOD3, SOHLH2, SORBS1, SORT1, SOX1, SOX11, SOX3, SPAST, SPG7, SPOCD1, SPRED2, SPRR2G, SPRY2, SPTB, SPTBN1, SREBF1, SREBF2, SRPK3, SSBP2, SSBP3, SSPN, SSTR3, STAM, STAM2, STAT3, STAT5B, STIM1, STK32C, STK38L, STK40, STMN2, STON1, STRN, STRN3, STX10, STX11, STX1A, STX8, STYX, STYXL1, SUCLA2, SUCLG1, SUPT3H, SVIL, SYNE1, SYNGR1, SYNGR3, TACC2, TAF13, TAF3, TAF7, TAL2, TBL1XR1, TBX15, TBXT, TCAP, TCEA3, TCF20, TCF3, TCOF1, TEAD2, TEAD4, TEF, TERF1, TERT, TESK2, TFDP2, TFEB, TFF1, TFF3, TFRC, TGFB1, TGFB3, THAP11, THRB, TIMM13, TIMM17B, TIMM22, TIMM23, TIMM44, TIMM8B, TIMM9, TLE3, TLE4, TLK2, TMEM70, TMLHE, TMOD1, TMOD4, TNFAIP8, TNFRSF21, TNIK, TNNC1, TNNC2, TNNI2, TNNI3, TNNT1, TNNT2, TNNT3, TOLLIP, TOMM40L, TOMM7, TOMM70, TP53BP1, TP53RK, TPM1, TPP2, TRAF3, TRAF5, TRAK1, TRAK2, TRAM2, TRAPPC2L, TRIAP1, TRIB3, TRIM24, TRIM54, TRIM63, TRIM72, TRIP12, TSC1, TSC2, TSC22D1, TSG101, TSPYL4, TSPYL5, TTF1, TTL, TTN, TUBB2B, TUT4, TXNL4A, TYK2, UACA, UBB, UBC, UBE2B, UBE2D1, UBE2D3, UBE2D4, UBE2F, UBE2G1, UBE2G2, UBE2H, UBE2O, UBE2Q2, UBE2W, UBE4B, UBL5, UBR1, UCHL5, UCP2, UFM1, UGP2, UHRF2, ULK1, ULK3, UNC45B, UNC5B, UQCRB, UQCRC1, UQCRC2, UQCRFS1, UQCRH, UQCRQ, UROS, USF2, USF3, USP12, USP13, USP14, USP15, USP19, USP2, USP22, USP25, USP28, USP30, USP31, USP32, USP35, USP36, USP38, USP42, USP46, USP47, USP48, USP6, UTRN, VAMP2, VAPB, VAV3, VAX2, VEGFA, VGLL2, VGLL3, VGLL4, VLDLR, VPS13A, VPS13D, VPS25, VPS26B, VPS26C, VPS35, VPS37A, VPS37B, VPS37C, VPS37D, VPS45, VPS4A, VPS72, VTI1B, VWF, WDR19, WDR77, WHR1, WIPI1, WNT4, WSB2, WWP1, WWTR1, XPO4, XPOT, XRCC4, YAF2, YARS1, YBX3, YKT6, YWHAG, ZBTB10, ZBTB17, ZBTB40, ZBTB44, ZBTB47, ZBTB7B, ZC3H8, ZFAND5, ZFHX2, ZFP28, ZFP64, ZFPM1, ZFPM2, ZFYVE26, ZFYVE9, ZGPAT, ZHX2, ZMIZ2, ZMYM2, ZMYND11, ZNF106, ZNF138, ZNF142, ZNF148, ZNF165, ZNF181, ZNF197, ZNF214, ZNF222, ZNF229, ZNF23, ZNF234, ZNF248, ZNF256, ZNF274, ZNF283, ZNF285, ZNF302, ZNF317, ZNF318, ZNF32, ZNF329, ZNF33A, ZNF358, ZNF383, ZNF423, ZNF438, ZNF445, ZNF467, ZNF480, ZNF503, ZNF506, ZNF524, ZNF532, ZNF540, ZNF565, ZNF569, ZNF575, ZNF576, ZNF579, ZNF586, ZNF592, ZNF610, ZNF614, ZNF623, ZNF628, ZNF652, ZNF653, ZNF664, ZNF672, ZNF7, ZNF74, ZNF768, ZNF770, ZNF771, ZNF778, ZNF780B, ZNF787, ZNF790, ZNF875, ZNRF1, ZRANB1, ZSCAN2, ZSCAN31, ZSCAN9, ZYG11B, ZZEF1

Column: 1471-2164-14-265-S5.xlsx-downregulated-Differentially_expressed_gene
Genes (1398): AANAT, ABR, ACP2, ACTB, ACTG1, ACTL6A, ACTN4, ACTR2, ACTR3, ACVRL1, ADA, ADA2, ADAM10, ADAM19, ADAM9, ADAMTS1, ADAMTS2, ADAR, ADARB1, ADCY3, ADCY7, ADH5, ADORA1, ADRA2C, ADRB2, AEBP2, AFTPH, AGO1, AGTR1, AHCTF1, AJUBA, AK5, AKAP10, AKAP7, AKAP8, ALCAM, ALDH18A1, ALG1, ALG2, ALG6, ALMS1, ALOX15B, ALOX5AP, ALPL, ALYREF, AMD1, AMPD2, AMPH, ANG, ANKHD1, ANKRD27, ANLN, ANP32A, ANPEP, ANTXR1, ANXA1, ANXA2, ANXA5, ANXA7, AP1B1, AP1M1, AP1S1, AP2B1, AP2M1, AP2S1, AP3B1, AP3M1, AP3S1, APBB2, APEX1, APH1A, APH1B, API5, APIP, APLP2, APRT, AQP2, AQR, AR, ARCN1, AREG, ARF1, ARF3, ARF4, ARFGAP3, ARFIP2, ARHGAP26, ARHGAP4, ARHGDIA, ARHGDIB, ARHGEF1, ARHGEF17, ARHGEF18, ARHGEF3, ARL3, ARL6IP1, ARPC1B, ARPC3, ARPC4, ARPC5, ASB7, ASF1B, ASGR1, ASL, ASPM, ATF6, ATG16L2, ATG3, ATG4C, ATG7, ATIC, ATP11C, ATP13A2, ATP1B1, ATP23, ATP2B1, ATP2B4, ATP5MG, ATP6AP2, ATP6V1A, ATP8A2, ATP8B3, ATP9B, ATR, ATXN7, AURKA, AURKB, AXL, B2M, B3GALNT1, B3GNT5, B4GALT1, BACE2, BAG4, BAG5, BAIAP2, BARD1, BAZ2A, BBS10, BCKDHB, BCKDK, BCL10, BCL2L11, BCL7C, BEX3, BIRC3, BIRC5, BLM, BLOC1S4, BLOC1S6, BLZF1, BMF, BMP2K, BMP4, BNIP3L, BRCA1, BSG, BUB1, BUB1B, BUB3, C1GALT1, C1RL, C5, C7, CAD, CALM2, CALM3, CALR, CAMK1D, CAND1, CANX, CAPG, CAPN2, CAPNS1, CAPZA1, CASC3, CASP2, CASP7, CAV1, CAV2, CAV3, CBX3, CBX5, CCAR1, CCBE1, CCHCR1, CCNA1, CCNA2, CCNB1, CCNB2, CCND1, CCND3, CCNF, CCNG2, CCNH, CD14, CD302, CD44, CD59, CDC123, CDC14B, CDC14C, CDC20, CDC25A, CDC25B, CDC25C, CDC40, CDC42BPG, CDC42EP2, CDC42SE1, CDC6, CDC7, CDC73, CDCA2, CDCA3, CDCA5, CDCA7L, CDCA8, CDH4, CDK2, CDK2AP1, CDK4, CDK5R1, CDK5R2, CDK8, CDKN2C, CDKN3, CDO1, CDT1, CENPA, CENPE, CENPF, CENPH, CENPO, CEP135, CEP164, CEP250, CEP55, CEP72, CEP76, CERK, CETN3, CFH, CFL1, CHAF1A, CHAF1B, CHD1, CHD3, CHD7, CHEK1, CHEK2, CHI3L2, CHID1, CHIT1, CHKB, CHML, CHRNA4, CHRNB1, CHTF18, CHUK, CIT, CKAP2, CKLF, CKS1B, CKS2, CLIC1, CLK1, CLN5, CLOCK, CLP1, CLTA, CLTC, CLU, CNKSR3, CNN2, CNN3, CNOT12, CNP, CNTN2, CNTROB, COG8, COL1A2, COL3A1, COL5A1, COL6A2, COPA, COPB1, CORO1A, CORO1C, CPA4, CPAP, CPLX2, CPNE1, CPNE3, CPNE6, CPSF2, CPSF3, CPSF4, CPSF6, CR2, CRACR2A, CREB3L1, CREBL2, CRYAA, CSE1L, CSNK1D, CSNK2A2, CST3, CTBS, CTNNB1, CTNNBIP1, CTPS1, CTR9, CTSC, CUL4B, CYBA, D2HGDH, DAAM2, DAP, DBF4, DBF4B, DBNL, DCAKD, DCBLD2, DCLRE1C, DCN, DCPS, DCTD, DCTN2, DDIT4, DDOST, DDX11, DDX19A, DDX39A, DERL2, DFFB, DGUOK, DHFR, DHODH, DHRS2, DHX15, DHX8, DHX9, DIAPH2, DIAPH3, DIDO1, DIMT1, DLG4, DMBT1, DNAH11, DNAH5, DNAJB1, DNAJB11, DNAJC4, DNAJC8, DNASE1L2, DNMT1, DNMT3B, DOCK1, DOCK7, DOK4, DPM2, DPP4, DPYD, DRAP1, DRC4, DSN1, DST, DTL, DTNBP1, DTYMK, DUSP10, DUSP12, DUSP4, DUSP5, DUT, DYNC1I2, DYNC2H1, DYNLL1, DYRK3, E2F1, E2F2, E2F4, ECM1, ECT2, EDNRB, EED, EFEMP2, EFNA5, EFNB1, EGFR, EHD1, EHD2, EHD4, EHMT1, EHMT2, EIF2AK2, EIF2AK4, EIF4A3, EIF4H, ELAC1, ELAVL1, ELF1, ELF4, ELK3, ELMOD1, ELOB, EME1, EML4, ENG, ENO1, ENTPD2, EP300, EP400, EPB41L1, EPB41L2, EPHA2, EPHB6, EPS15L1, EPS8, ERCC2, ERGIC3, ERH, ERP29, ESCO2, ESPL1, ETS1, ETV4, EXO1, EXOC3L1, EXOSC2, EXOSC9, EXT2, EYA2, EZH2, F10, F3, F8, FAIM, FANCA, FANCB, FANCC, FANCD2, FANCF, FANCG, FBL, FBLN5, FBXL2, FBXL5, FBXL6, FBXO28, FBXO4, FBXO41, FBXO5, FBXO7, FBXO8, FCER1G, FEN1, FER, FGD4, FGFR1, FGFR4, FHOD1, FIGNL1, FKBP1B, FLNA, FLT4, FMNL1, FMOD, FMR1, FOXH1, FOXM1, FRS2, FSCN1, FSD1, FTH1, FTSJ1, FTSJ3, FUS, FUT8, FZD1, GADD45B, GADD45G, GAK, GALK1, GALNT3, GALNT7, GAS1, GAS2L1, GAS2L3, GCA, GCNT1, GDF5, GDI1, GDI2, GEMIN4, GGCX, GGH, GINS2, GIPR, GJA1, GLI3, GLIS1, GLIS3, GLUL, GM2A, GMCL1, GMFB, GMFG, GMNN, GNA12, GNAI2, GNAI3, GNB1, GNB3, GNB4, GNG11, GNG12, GNG2, GNG4, GNRH1, GNS, GOPC, GOSR1, GPD2, GPX1, GSS, GSTP1, GTF2E2, GTF2H3, GTSE1, GUK1, GUSB, GYPC, H1-5, H2AC11, H2AC12, H2AC14, H2AC17, H2AC20, H2AC4, H2AJ, H2AX, H2AZ1, H2AZ2, H2BC26, H3-3B, H3C10, H3C11, H3C12, H3C15, H3C2, H3C3, H3C4, H3C7, H3C8, H4C11, H4C12, H4C13, H4C2, H4C3, H4C4, HAAO, HACD3, HASPIN, HDAC1, HDAC6, HECTD3, HELLS, HEMK1, HERC4, HERPUD2, HEY1, HIF1A, HIP1, HLTF, HMG20B, HMGA1, HMGA2, HMGB1, HMGB2, HMGN2, HMOX1, HNRNPDL, HNRNPLL, HP1BP3, HPRT1, HPS4, HS2ST1, HSBP1, HSP90AA1, HSP90B1, HSPA2, HSPA5, HSPD1, HTRA1, HTRA3, HVCN1, ID1, ID2, ID3, IFI16, IFIH1, IFNAR2, IFT52, IGF2BP3, IGFBP1, IGFBP4, IL1R1, IL7R, ILF3, ILKAP, IMPA2, IMPDH1, IMPDH2, INA, INCENP, ING3, ING5, INTS10, INTS6, IPO9, IRAK4, IRF2, IRS1, IRS2, ISG15, ITGB2, ITGB3BP, ITPR3, JADE1, JADE2, KCNIP3, KCNMB1, KDELR1, KDELR3, KHDRBS1, KIF11, KIF13A, KIF13B, KIF14, KIF15, KIF17, KIF18A, KIF20A, KIF22, KIF23, KIF2C, KIF4A, KIF7, KIFC1, KIN, KLHL9, KNTC1, KPNA2, KRAS, LASP1, LEPR, LGALS1, LGTN, LHX2, LIG1, LIMA1, LIMK1, LIMS1, LIN7C, LIN9, LMAN2, LMNA, LMTK3, LOX, LPXN, LRP1, LRP5, LRPAP1, LRR1, LRRCC1, LSM3, LSM5, LSM6, LSP1, LTBR, LY86, LYN, LZTS1, LZTS2, MACROH2A2, MAD2L1, MAEA, MAGOH, MALT1, MAML1, MAN2A1, MAP1B, MAP1LC3C, MAP2K2, MAP3K1, MAP3K12, MAP3K14, MAP3K5, MAP4K3, MAP9, MARCHF3, MASTL, MBD2, MCF2L, MCFD2, MCM10, MCM2, MCM3, MCM4, MCM5, MCM6, MCM7, MDC1, MDFIC, MDM4, MECP2, MELK, MEN1, MET, MGAT1, MGAT2, MGMT, MGST1, MICAL1, MICB, MID1, MIER1, MINPP1, MITD1, MKI67, MLKL, MMD, MMP19, MMP2, MND1, MON2, MOS, MOV10, MPDU1, MPHOSPH9, MRAS, MSH2, MSN, MT1H, MT1X, MTA2, MTBP, MTDH, MTMR11, MTPN, MUSK, MUTYH, MX1, MXD3, MXD4, MYD88, MYF5, MYH10, MYH9, MYL6, MYLK, MYO5A, MYO6, MYO9B, MYOD1, NABP1, NADK, NAGPA, NAGS, NAP1L1, NAP1L5, NAPRT, NASP, NBN, NCAPD2, NCAPD3, NCAPG, NCAPG2, NCAPH, NCOA1, NDC1, NDE1, NDOR1, NDST2, NDUFC2, NEDD4, NEDD9, NEFH, NEK11, NEK2, NELFCD, NF2, NGFR, NHERF1, NIP7, NME2, NOG, NOLC1, NONO, NOTCH1, NPAT, NPM1, NPY, NQO1, NR2C1, NRBP2, NRG1, NRP1, NRXN3, NSD1, NSD2, NSF, NSL1, NT5C, NT5E, NT5M, NTRK3, NUCLEOLIN, NUDT1, NUDT21, NUDT5, NUF2, NUFIP1, NUP205, NUP37, NUP50, NUP54, NUP85, NUP88, NUP98, NUS1, NUSAP1, NXT2, OIP5, ORC1, ORC2, ORC5, ORC6, OS9, OSBPL5, OXSR1, OXTR, PA2G4, PABPC1, PABPC3, PACSIN2, PAF1, PAICS, PAIP1, PAN3, PANK2, PAPSS1, PARD3B, PARN, PARP1, PARP3, PARP4, PARP9, PASK, PBK, PCBP2, PCBP4, PCNA, PDCD10, PDCD4, PDCD6, PDCD6IP, PDGFA, PDGFC, PDIA3, PDIA4, PECR, PEPD, PEX11B, PEX19, PEX26, PF4, PFAS, PFKP, PFN1, PGF, PGK1, PHF5A, PHKG2, PIAS3, PIAS4, PICALM, PIF1, PIGK, PIK3C2A, PIK3C3, PIK3CD, PIK3R3, PILRB, PINX1, PKD2, PKM, PKMYT1, PKNOX1, PLA2G6, PLAU, PLAUR, PLK1, PLK4, PLOD1, PLPP3, PLS3, PLSCR1, PLSCR3, PMEL, PML, PMM2, PMS1, PNPT1, PNRC2, POFUT4, POLA1, POLD1, POLE2, POLQ, POLR2A, POLR2L, POM121, POMT1, POP1, PORCN, POT1, PPA2, PPIA, PPM1F, PPM1G, PPM1M, PPOX, PPP4C, PPT1, PPWD1, PRAF2, PRC1, PRDX4, PREX1, PRICKLE1, PRIM1, PRKAA1, PRKAR1B, PRKCA, PRKCD, PRKD3, PRKDC, PRMT6, PROCR, PRORP, PRP4K, PRPF3, PRPF38A, PRPF8, PRPS2, PRPSAP2, PRSS2, PRTFDC1, PSIP1, PSMB10, PSMB2, PSMC3IP, PSMD5, PSME1, PSME2, PSME3, PSRC1, PTBP1, PTBP3, PTK6, PTPN12, PTPN14, PTPN18, PTPN2, PTPN9, PTPRG, PTTG1, PTTG1IP, PTTG2, PURB, PUS1, PUS7L, PUSL1, PXDN, PXN, PYCARD, PYCR3, PYDC1, PYGL, QKI, QTRT2, RAB11A, RAB11FIP1, RAB13, RAB1B, RAB27A, RAB30, RAB31, RAB34, RAB5C, RAB8A, RAB8B, RACGAP1, RAD18, RAD51, RAD51AP1, RAD54B, RAD54L, RAE1, RAN, RANBP1, RANBP17, RANBP3, RARA, RASD1, RASGRP4, RBBP4, RBBP8, RBFOX2, RBL1, RBM14, RBM15B, RBM25, RBM3, RBM4B, RBM5, RBM7, RBMS1, RBMX, RECK, RECQL4, REPS2, RFC2, RFC3, RFC4, RFC5, RFX5, RGR, RGS4, RHOBTB3, RHOC, RIN3, RIOK2, RIPK1, RMI1, RNASE4, RNASEH2A, RNASET2, RNF130, RNF138, RNGTT, ROBO3, ROBO4, ROR1, ROS1, RP2, RPA1, RPA3, RPL14, RPL24, RPL36A, RPL7, RPN2, RPS14, RPS15A, RPS6KA2, RPS7, RRAGA, RRBP1, RRM1, RRM2, RSF1, RTCA, RTKN, RUNX1, RUNX2, RYBP, RYK, S100A11, S100A16, S100A2, S100A6, SAA1, SAA2, SACK1D, SACM1L, SARM1, SASS6, SCAF8, SCARA3, SCLT1, SCNN1B, SCRN1, SDC1, SDC4, SDF4, SEC22A, SEC22C, SEC23B, SEC23IP, SEC61B, SEC63, SECTM1, SEH1L, SELENBP1, SELENOT, SENP1, SENP6, SERP1, SERPINA3, SERPINB9, SET, SF3A1, SF3A3, SF3B1, SF3B3, SF3B6, SFPQ, SGK3, SGO1, SGO2, SH3D19, SH3GL1, SH3RF1, SHB, SHC1, SHMT1, SHROOM1, SIM2, SIRT1, SIX2, SKP2, SLBP, SLC1A3, SLC22A4, SLC23A2, SLC24A1, SLC25A10, SLC25A20, SLC29A1, SLC35B2, SLC35D1, SLC8A1, SLX1A, SLX4, SMAD5, SMARCA5, SMARCD1, SMARCD2, SMARCE1, SMC1A, SMC2, SMC3, SMC4, SMC5, SMC6, SMPD2, SMS, SNAI2, SNAP23, SND1, SNRPA, SNRPA1, SNRPB, SNRPD1, SNRPE, SNRPF, SNRPG, SNX1, SNX14, SNX17, SNX5, SNX6, SOAT1, SOCS2, SON, SORBS3, SORD, SORL1, SP100, SPAG5, SPDL1, SPEG, SPOCK1, SPRY4, SPSB1, SPTBN5, SRA1, SRI, SRP9, SRRM1, SRSF1, SRSF2, SRSF3, SRSF7, SRSF9, SS18, SSB, SSBP1, SSH3, SSR1, SSR2, SSR4, SSRP1, ST6GALNAC4, STAMBPL1, STAT2, STEAP3, STK17B, STK35, STK39, STK4, STT3A, STT3B, STX6, STXBP1, STXBP4, STXBP5, SUMO2, SUMO3, SUPT16H, SUV39H1, SUV39H2, SUZ12, SYNCRIP, SYNPO, SYT1, SYTL2, SYTL3, SYTL4, TACC1, TACC3, TAF1, TAF1L, TAF2, TAF9B, TAOK2, TAPBP, TARDBP, TBL1X, TBL1Y, TBP, TCF19, TCF4, TCF7, TCF7L2, TCIRG1, TDP1, TENT2, TENT4B, TFAM, TFDP1, TFE3, TFPI, TGFB1I1, TGFBR2, THBS1, THG1L, THOC2, THRAP3, THY1, TIA1, TIMELESS, TIMP4, TJP2, TK1, TK2, TLE1, TLN2, TLR4, TLX2, TMCO6, TMED10, TMED2, TMED7, TMEM101, TMEM102, TMEM123, TMSB10, TMSB4X, TNFRSF14, TNFRSF1A, TNFRSF6B, TNFSF12, TOM1L1, TOMM40, TOP1MT, TOP2A, TP53, TP53I3, TPM4, TPX2, TRA2A, TRAF1, TRAF7, TRAIP, TRAPPC1, TRIM21, TRIM22, TRIM28, TRIM4, TRIO, TRMT11, TRMT13, TRMT5, TRRAP, TSEN2, TSEN34, TSN, TSPAN4, TSPO, TSPYL1, TSPYL2, TTC3, TTK, TTLL3, TUBB, TUBB3, TUBB4B, TUBB8, TWF1, TWIST1, TWIST2, TWSG1, TXLNA, TXN, TXNDC12, TXNDC5, TXNL4B, TYMS, U2AF1, U2AF2, UBA52, UBE2C, UBE2I, UBE2L6, UBE2N, UBE2S, UBP1, UFD1, UHMK1, UHRF1, UMPS, UNC119, UPF1, USP18, USP21, USP33, USP4, USP40, USP53, USP54, UTP11, UTP18, VAMP8, VASP, VAV2, VCL, VEGFC, VEZF1, VHL, VILL, VIM, VIRMA, VKORC1, VPS4B, VRK1, VRK3, WAS, WASF2, WIPF1, WNK1, WNT5A, WRN, WTAP, XPA, XPC, XPO1, XPO6, XRCC5, XRCC6, YWHAB, YWHAQ, YWHAZ, ZBTB16, ZFP36L1, ZMIZ1, ZNF254, ZNF346, ZNF443, ZNF462, ZNF675, ZW10, ZWILCH, ZWINT
